Source: Rummagene, which extracts columns of genes from supplementary tables. Genes are given as human symbols even where the study used another organism, and not in the table's order.

Genes (6): CD19, CD38, GPRC5D, KLRK1, SDC1, SLAMF7
Column: v1.xml-Table_2-Target

Paper: PMC10121830
